Paper: PMC12318784
Gene lists read by software from the paper's tables and supplementary files (Rummagene). Names were converted to human gene symbols, whatever the organism studied; row order is not kept.

Column: ad-37-191-s002.xls-All_DEGs-Supplementary_Table_2_Differentially_expressed_genes_in_PBMCs_from_BP_patients_compared_with_HCs; ad-37-191-s002.xls-GO_-_Biological_process-GO_-_Biological_process; ad-37-191-s002.xls-GO_-_Cellular_component-GO_-_Cellular_component; ad-37-191-s002.xls-GO_-_Molecular_function-GO_-_Molecular_function; ad-37-191-s002.xls-REACTOME_pathway-REACTOME_pathway
Genes (220): ABCA13 ACAT1 ACSL1 ACSL4 ADAM20 ADGRE1 ADORA3 AIF1 AIM2 AJAP1 ALOX12 ALS2CL ANAPC15 ANKRD22 ANXA1 ANXA3 AOC1 APOBEC3A ARG1 ATP5ME ATP5PO ATP8B4 AXIN2 BACE2 BCL2A1 BPI BTBD6 C7orf25 CACNA1E CAMP CAPNS2 CARD16 CASP1 CASP3 CASP5 CC2D2B CCDC170 CCPG1 CD22 CD24 CDKN1C CEACAM8 CEBPE CHMP5 CKLF CLC CLEC4D CLEC4E COL4A1 COMMD6 CPA3 CRISP3 CSNK1D CSTA CYB5R4 DACH1 DBI DEMA1 DNPEP DOCK4 DPM1 DSC2 EXOC6 FAM124B FCGR1A FFAR3 FHIT FMN1 FRRS1 G0S2 GALNT14 GAPT GCA GMFG GNAZ GOLGA8M GP5 GRB10 GSTM4 GTF2H5 HCAR2 HMGB2 HP HRK HSBP1 ICAM5 IDO1 IFT20 IGSF9B IL18RAP IL1R2 IL33R IL3RA IL5RA INHBA IRAG2 ITGB3 KLHL7 KRT1 KY LGALS12 LIN7A LINGO2 LIPN LTF LYVE1 MCEMP1 MCF2L2 MED27 MGAT3 MMP8 MRPL47 MS4A3 MUC16 MYL6 MYLK MYOF NAIP NBN NBPF15 NDUFA1 NDUFB1 NDUFB3 NEIL2 NEO1 NEURL1 NFIL3 NMI NTNG2 OLFM4 OLIG1 OLR1 ORM1 OSM P2RY14 PARD3 PDK4 PI3 PIK3C2B PLD1 PNPLA1 PPIG PPP1R3B PPP2R3B PRDM5 PSMA2 PSMA4 PSTPIP2 RAB27A RAB44 RBFA RBP7 RGS2 RIMKLA RIMS3 RIT1 ROPN1L RORB RPL17 RPL22L1 RPL26L1 RPS6KA2 RPSA2 RTTN S100A12 S100A8 S100A9 S100P SAMSN1 SAT1 SCNM1 SDK2 SEC14L5 SELP SEPTIN1 SERPINB10 SERPINB2 SIRPD SLC18A2 SLC26A8 SLPI SMCHD1 SNX14 SPNS2 SRGN SRP14 SSB ST3GAL6 STAG2 SUSD4 SYCP2L TAF7 TCN1 TEC TECTA TEX30 TGFA TLR5 TMEM237 TMEM25 TMEM273 TNFAIP6 TP53I3 TPST1 TRAPPC13 TXN TXNDC17 UQCRQ USP53 VNN1 WASHC3 ZC3H12D ZFC3H1 ZFYVE16 ZNF107 ZNF254 ZNF267 ZNF280B ZNF655 ZNG1B
